Paper: PMC11247865
Gene lists read by software from the paper's tables and supplementary files (Rummagene). Names were converted to human gene symbols, whatever the organism studied; row order is not kept.

Column: 40360_2024_Article_763.nxml-Table_1-Gene_symbol
Genes (5): DNMT1, TDG, TET1, TET2, TET3

Column: 40360_2024_763_MOESM1_ESM.docx-0-Gene_Symbol
Genes (5): ACTB, B2M, GAPDH, PPIA, YWHAZ
